Paper: PMC13763819
Gene lists read by software from the paper's tables and supplementary files (Rummagene). Names were converted to human gene symbols, whatever the organism studied; row order is not kept.

Column: v1.xml-Table_A10-Case
Genes (7): ACKR2, C5, C4A, C2, C3, DIO2, MAB21L3
